Paper: PMC12127631 (part 8 of 12)
Gene lists read by software from the paper's tables and supplementary files (Rummagene). Names were converted to human gene symbols, whatever the organism studied; row order is not kept.

Column: mmc3.xlsx-8-gene
Genes (1730): STRAP, EIF5B, CTPS1, FKBP8, PSMB4, TP53RK, WDR46, SLAMF1, UQCRQ, MRPL37, LYAR, CDKN3, ATP5PD, RPL30, NSMCE3, SMDT1, LMAN2, FBXO6, NDUFC2, SNRPD2, SAP18, CSNK2B, RPS3A, RUVBL2, EMC4, DDT, CIAPIN1, RPS4X, PRKDC, NOP14, MRPS35, CREM, HNRNPA2B1, TIMM22, PEBP1, TMEM134, MALSU1, MRPL21, KRTCAP2, WDR77, ANXA6, POLR1D, ASB2, POLR3GL, MYB, MRPL27, PLP2, ABHD17A, PSMB10, FAH, PGAM1, UTP4, RPL27A, SLC39A6, EXOSC5, PUS1, SMIM19, RNASEH1, ZPR1, CD59, NIP7, PSMB2, MYBBP1A, TGDS, RBCK1, HLA-C, CENPW, COX5B, TMEM14A, ABT1, UBE2S, TRAPPC6A, BHLHE40, PRELID3B, EIF3F, PELO, CHCHD10, IL27RA, COMTD1, GIMAP7, ECH1, COMMD3, RPL23, CST7, FIS1, NUDC, RTCB, TSFM, MRPL35, CCT4, TMEM223, SHMT2, TFDP1, MLEC, CHMP2A, MRPL24, GATA3, APEX1, MMAB, TMEM238, CCT5, BUD23, PARP1, MRPS12, POP5, RNASEH2C, HOPX, MRPS18C, ATP5MF, OSTC, CPOX, NCOR2, RPS20, HDGF, OCIAD2, TEX264, NDUFB10, METTL5, GGCT, PAXX, MRPL22, NDUFB9, CTSW, PAICS, RPL41, RPS27A, PSMA7, SNRPD1, FDPS, IL2RG, USE1, ABHD14A, RPS7, ZNRD2, THOC6, PSMB1, NEDD8, SLC52A2, PRELID1, NDUFB1, UBXN1, BYSL, TTC32, NDUFB11, RABGGTB, MTX1, POLR3K, EIF6, PSMD3, ADAM15, CHEK1, NDUFA11, DHRS7, WARS1, RPL29, SPOUT1, ECI2, MYG1, SPN, TFPT, CHCHD7, PIH1D1, RNF181, MVD, CD40LG, MAK16, BZW2, ENY2, S1PR1, SDHAF3, NOP56, TRADD, MRPL34, CRIP1, TIMM17B, RPL26L1, CLTB, RPN2, TCEAL8, HCST, OOEP, RNF126, ERP29, COX20, GTF2A2, SSRP1, CCDC167, CCR4, NOLC1, SLC7A5, PXMP2, NOP53, PRPF19, SEPHS2, NOP10, MOSPD3, SLC39A3, AHSA1, DDX18, CIB1, MAGOH, STN1, SATB1, SCAMP3, HLA-DPA1, GON7, MRPL23, RPS13, TBCB, NSMCE4A, NDUFAF4, HRAS, ANAPC11, ADAM19, SOS1, ERG28, GUSB, DDX39A, LMO4, CHAC2, EIF2S2, ARL6IP4, NDUFS8, THAP11, PRDX4, UFM1, AGMAT, SDF2L1, MYC, TXNL4A, IL2RB, ALG3, MRPS14, CHCHD1, SLC25A39, STRIP2, GHITM, FIBP, TNF, RAB33A, IRF4, GTPBP6, CDCA7, ZDHHC12, TEX30, CFAP20, WDR74, NKG7, ADH5, PCMT1, C17orf75, GPATCH4, APEH, EPRS1, MRPL4, SUSD3, ZDHHC24, PSMA2, CD79B, COXFA4, RPS14, CENPH, STIP1, RHOF, DCAF13, RRP36, DUSP23, PNP, EIF4A1, PPP1CC, DPM2, PDCD11, RPL37A, HARS1, HMGA1, ZNF22, UROS, DDX49, ERGIC2, TLE5, NSMCE1, EIF2D, RSL24D1, TXN2, MAP7D3, SLBP, EIF3J, IL15RA, HPGD, UFC1, SNRNP25, PA2G4, SLC25A38, DCTN3, FTSJ1, TAF9, FSAF1, CD7, TSPO, WDR43, RPS5, RPS27L, MCM2, SSNA1, BCAT2, CENPX, NACA, SET, IFITM1, GSTK1, NUP42, TSSC4, NHERF1, TOMM20, PDCD2, RPL3, RBBP7, CDK2AP2, DDRGK1, DHCR24, TMEM205, TNFRSF18, RPL24, CXCR6, SLC7A1, SLC75A1, HLA-A, CCDC127, NCR3, LSM4, HAX1, POLDIP2, ODC1, RBM42, TMEM243, PGLS, EIF3G, RPL27, EEF1E1, RUNX3, RPL15, REX1BD, NFE2L3, RPL19, E2F4, DHX33, PSME1, NSA2, TRABD, BAD, ELOB, PRKX, C12orf75, HSP90AB1, MRPL13, COMMD4, TMEM109, UTP11, LSM5, PSMD6, HMGN1, TOMM5, NOL7, EDF1, DAXX, MRPS7, LRRC75A, HPF1, IMP3, RWDD4, LTB, CD48, POLR1F, CD3E, NUCLEOLIN, CBR3, PSMB7, ORMDL2, PAK1IP1, HDIP1, DNTTIP2, ALYREF, GADD45A, IDH3B, RPL4, EIF1AX, PLSCR3, RPS4Y1, SOCS2, NIPSNAP1, SIGMAR1, BAG2, UBE2I, TFAM, SKP1, SNRNP40, HNRNPA1, PDIA6, RCN2, NDUFA12, POLR3D, CALM3, COPS6, DOHH, HLA-DPB1, RPS24, HNRNPAB, PRDX3, OXA1L, ZNHIT1, MIEN1, C22orf39, BCL7C, CNIH4, LSM2, FEN1, PSMD7, TMA16, DBI, HLA-B, MAGED2, CD37, MCM3, COMMD6, PDCL3, EBP, F8A1, TAP1, RPS23, SIT1, E2F1, PDZD11, NDUFA7, RPIA, PPAN, SEC61G, ESD, ARF1, BUD31, UQCRH, RPL22, MRPL14, TSR1, DGUOK, ACAA2, TMSB4X, GPR15, GZMB, MZT1, RBM8A, NANS, DNAJC19, CZIB, TMEM273, MYL6B, COX6C, PSMC4, UQCC2, PPAT, BRIX1, VMA21, ARHGEF6, RPS9, ACAT1, MAGOHB, PPRC1, EEF1D, DENR, EEF2, RPS15, MRPL51, ARHGDIA, HDDC2, HSPA5, MRPL50, POLR1E, ETFB, PPP1R35, MIIP, LAMTOR2, NDUFB6, PHF19, RIOK1, PPFIBP1, POLR2C, MZB1, DNAAF2, C20orf204, MRPS21, SNRPB2, PMPCA, LIME1, IGFLR1, ZBTB24, PDAP1, POLR1H, SNRPD3, HSP90B1, SIVA1, UNG, VCP, IL13, RIOX2, UQCR11, RPL13, C1orf35, TRAPPC1, RPP25L, SRP19, NME2, MRPS26, HAPLN3, POLE4, SCAND1, SLC3A2, CD82, PLEKHF1, SNRPA1, C15orf61, TAGLN2, FAAP20, EIF2S1, NICOL1, MRPL54, ROMO1, TMEM14C, MED10, SERBP1, COX7C, RSL1D1, C12orf43, RPL18, RPS15A, AIP, APRT, RPS27, HNRNPH3, DPM3, TUFM, PCBD1, TYW3, MZT2B, FUOM, ARL6IP5, CETN3, DDX56, NOC4L, FXYD5, SSR3, TNFRSF4, IFI27L1, C9orf78, GTF2H5, SRP9, ELOC, SLC2A1, SH2D1A, PRDX1, ARPC2, ZNF511, P2RY10, RPS28, GINS2, GSPT1, RPL7, PIM3, NIT2, NOA1, ISOC2, CFL1, TRAP1, MYL12A, HMGB1, NDUFAF2, ZC3H15, UBE2L6, SRPK1, SERP1, SLC25A3, ICAM3, PPP1R7, TCEA2, GTPBP4, TMEM160, SIKE1, FASN, CD3G, RPLP0, SURF6, MPG, TMEM14B, NXT1, CCDC59, MGAT2, TMEM204, MT2A, COPE, KGD4, CD52, LIF, DUSP4, PNO1, EMD, SUB1, UBE2M, LSM6, RPP21, SRSF9, TIMM9, GART, SLC35B1, MRPL12, RRP1, FARSB, FADD, PPIE, CCT6A, NIFK, MCM5, ORMDL1, SRP14, COA3, RPL23A, MIF, TBC1D10C, PLPP5, SUMF2, UBASH3A, NUDCD2, NASP, COPS9, MTCL3, IAH1, PBDC1, GABARAPL2, AIM2, PYCR2, SRPRA, PRPS1, C12orf57, RINL, RPLP1, B4GALT3, IKBIP, IL9R, VMA22, POLR2H, POLR2I, ALOX5AP, MRTO4, PSMG1, TOMM6, ADSL, OSM, AHI1, ARCN1, COX7A2, PFN1, NDUFA3, CLIC1, SBDS, HACD3, ABHD14B, CASP3, POLE3, NUDT16L1, POP4, APOBEC3G, FASTKD4, MIX23, PTRHD1, DHCR7, LAMTOR4, RPL35, CISD3, RPL35A, HTATSF1, UBE2L3, ARPC5L, FUT8, ATP5MG, PSMA3, NAA20, KDELR2, RPS21, TMEM147, CFAP97, MRPL3, MRPS11, GNL3, CAPG, RPS10, EIF3K, HLA-DRB5, STK32C, PFDN6, MRPS2, CHCHD5, BLOC1S4, C1QBP, PHPT1, LAMTOR5, CMC4, SAMM50, MRPS18B, PDCD7, SRSF3, CDC123, H2AZ1, TMEM126A, PRMT5, LDHB, COA4, CKLF, NHP2, MRPL52, RIDA, RABAC1, CCDC25, PPP1CA, ITPRIPL1, HLA-DQB1, CISD1, SLC38A5, IL2RA, ACTL6A, CDC20, PSMD4, GNPNAT1, CD70, LETM1, COQ2, SRPRB, NDUFS6, TPI1, ALDOC, ARL4C, UBE2V1, UQCRFS1, PWP1, DNAJA2, BABAM1, DYNLT2B, ZNF580, CLDND1, SLC1A5, EIF3E, LSM3, SERF2, MRPL44, PSMB5, RNF187, MOGS, CISH, JTB, NDUFAF3, GFUS, SLC35F3, CCNQ, DDOST, MED11, UQCRB, ZNHIT3, HPRT1, C1GALT1C1, EIF3H, TAF1D, PGP, COX7A2L, GNLY, NOP58, RDH14, MRPL47, RFC4, RFK, LAT, RPS17, TIMM13, RPS26, ELK1, EXOSC4, MRPS16, MSRB2, ATP5F1B, RUVBL1, MAD2L2, NOAZFP, CUTA, TKT, MRPL55, EIF2S3, HMOX2, MRPL1, TMED3, PGK1, ABCE1, HMGN4, RPL9, GET3, CYC1, POLD2, CD74, ATP6V0E2, MRPL38, GUK1, YBX1, RPL34, MCM7, ACTR1B, SEC11A, CNPY2, PDCD5, ALAS1, NME3, EIF3I, TSEN54, CHLSN, GRHPR, CHID1, EIF3B, CRELD2, EIF1, MRPL36, SSBP1, NQO1, CORO1A, TNFRSF8, UMPS, COQ4, RRP15, MESD, PYCARD, RTKN2, DDA1, CCDC124, OSTF1, DYRK4, EIF1AY, SNRPF, RPL10A, ARL1, HLA-F, CHMP4A, ASNSD1, AP1S1, NDUFA2, GNG5, COX8A, LSM1, ATP5F1D, ANP32B, UQCR10, RNF113A, SLC27A5, RPL21, MRPL10, IFRD2, BANF1, MSH6, GEMIN6, HAUS4, ATRAID, DUSP2, NUBP2, RPL12, PSMD8, COX7B, NOPCHAP1, MANF, MRPL46, RPL17, TRIAP1, TUSC2, NTHL1, CTU1, P4HB, HEBP2, SINHCAF, SELENOS, BATF, MRPS30, ATP5F1E, ATP5PF, ZNF706, UTP14A, PSMB6, PTMA, FARSA, AHCY, ACAT2, ACADM, RPL36, POLR2F, ITGB1BP1, VDAC1, PRDX2, ATP5MC2, CFAP68, IMP4, MTHFD2, WASHC3, ACD, NDFIP2, RAC2, DCXR, VPS28, DCTPP1, DYNLRB1, CDK4, PLEKHJ1, UBTF, RPL28, STOML2, NAA38, YDJC, NAE1, MZT2A, SIRPG, UBL5, FURIN, PTPN7, MED30, GPR171, MRPL32, MRPS23, LGALS1, RPS19, MRPL39, SNRPG, BST2, CHURC1, GLRX5, MAN1C1, GZMM, IMPDH2, NDUFC1, SMIM26, TRAF3IP3, BOP1, SEC61B, NDUFA6, CORO1B, BMS1, MRPS24, LTAP1, ESF1, RPL31, CD3D, COPS5, CXCR3, MRPL58, SRSF2, MFNG, SSR4, AKR1A1, NAP1L1, CCL3, EMC9, RRS1, MYCBP, BIRC3, B3GAT3, TPRKB, DESI1, CYB561D2, RPL14, CD5, ATP5F1A, FAM3C, NDUFA9, EMC7, MYL6, JAGN1, COMT, CCDC85B, ITGB7, THG1L, ITM2A, RPL38, NDUFB4, RLIG1, TNFSF12, TIMM10, UFD1, RPLP2, TCP1, FKBP3, MCM4, SF3B4, RPF2, PTMS, MFAP1, IK, SOD1, TRMT6, MRPS10, TSTD1, WBP1, PMPCB, COMMD7, POLR1B, DDX54, MGST2, HLA-DMA, FAM162A, RPS18, DNAJC2, RNPS1, ERLEC1, PSMD2, TAF10, ACAA1, VBP1, MRPS33, BACC1, GALK1, NTMT1, SMIM20, SRSF7, PEX16, SLC27A4, PSMD13, LDHA, TRMT10C, MCTS1, MAD2L1, KTI12, MMADHC, DHPS, ARPC3, TMBIM6, EGLN3, MTFP1, GYPC, RBM3, CCT7, SNRPB, SNRPA, PHB1, TMEM50A, URM1, PGAM5, HDAC1, NDFIP1, MMP25, FAHD2A, EID1, SUMO1, ITM2C, YIF1A, PDLIM2, RGS19, MYDGF, MRPL43, NOC3L, RPL18A, RPL13A, EXOSC7, DMAC2, TECR, BBLN, NOP2, SUPT4H1, ZFAND1, PSMG4, CIAO2B, MICOS10, MRM2, PKIA, SH2D2A, CCNG1, TXNDC5, C8orf33, PDRG1, STUB1, HSD17B10, HMCES, EXOSC6, FBXO45, MRPS15, EID2, WDR75, SLC2A4RG, TMEM258, GTPBP8, LSM7, TMEM203, NDUFS3, SP140, TADA3, UBALD2, KNOP1, DUT, ERVK3-1, TIMM50, PIM1, TCTN3, ALKBH7, GCSH, MPC2, SSBP4, HINT2, SAAL1, PELP1, SNRPC, MRPS25, RPL36A, TRAPPC2L, CSNK1E, PYURF, IFT25, SELL, TOMM22, ATP5F1C, MRPL15, CFAP298, ALG2, EIF3D, COPRS, METTL2A, CCT8, IDI1, ARL14EP, IER3IP1, RPL11, TARS1, RPS3, MRPS17, COX16, ETS1, GLO1, ISG20, ABRACL, MAF, SRM, TIPRL, PRDX6, KDELR1, CCNB1, ARMCX6, CNBP, SLC25A5, ASF1A, SRP72, CTSC, HSPB1, PPID, SRSF8, STING1, RBFA, PIM2, ADISSP, ESYT1, GOT2, POLR2J, OXLD1, DTYMK, FLAD1, CD2BP2, ZCRB1, PSMC5, CUEDC2, NABP2, LTV1, NOP16, GRAMD1B, BOLA2, COX17, EMC6, UBA52, RER1, HMG20B, POP7, LSM10, LCK, KRR1, SLC16A1, NUDT22, PSAT1, PET100, KRT10, CLPP, MT1E, EEF1G, SPTSSA, HSPD1, CDT1, NUTF2, KARS1, NPM3, GMPR2, PSMB3, HMGN2, BTF3, BRK1, ICOS, VPS25, TMSB10, LIMD2, MDH1, DAD1, RHOC, RPL6, POLR2G, RDH10, SDHAF1, ACP1, TNFSF10, AIFM1, CACYBP, RPA2, MRPL41, YWHAB, TOMM7, GPR68, SS18L2, AASDHPPT, HDGFL3, ZNF282, RPSA, BOLA3, RBIS, ENDOG, EEF1B2, LSM8, RPL10, DNPH1, MPLKIP, MRPS34, TXNDC17, UTP3, UQCC6, LIMA1, TRAPPC4, TRAPPC3, TMEM126B, PDHA1, RPL7L1, PTPMT1, XTBD1, PSENEN, TFB2M, CCDC28B, SCNM1, ECHS1, LLPH, HNRNPA1L3, ATP5ME, TIMM17A, EXOSC1, NDUFA13, GNL2, NDUFV1, NPM1, PAM16, DERL2, NPDC1, RGL4, RPS8, NUDT8, APOBEC3C, COA5, HACL2, ANP32E, SPOCK2, ARPC1B, MRPL19, UBL4A, SLX9, SELENOH, BATF3, MCM6, ERH, CALR, NDUFS7, CBR1, CCNB2, IFI27L2, ATP5MC3, TMEM97, SUMO2, CCDC86, RACK1, COX6B1, OCIAD1, RWDD1, COX14, NUP37, XBP1, RPS2, DDX21, GLRX2, SEPTIN6, DCTD, TNFSF14, U2AF1L4, PTRH2, GFER, STAP1, BCCIP, FLYWCH2, OST4, RPL32, PSMG3, CALM1, ZCCHC9, PPA1, WDR18, ZBED2, RAD21, GRPEL1, AK6, HMBS, LYPLA1, S1PR4, EIF5A, GAPDH, FAM174C, FH, SSB, RPS11, SEM1, TMEM101, AKR1B1, TOMM40, RBX1, RRP9, TXNDC9, BAX, RNF7, GZMA, HNRNPA0, FAU, PAFAH1B3, PMVK, ILF2, UNC50, PSMA5, NME1, CLNS1A, PPIL1, PPIB, PRR13, NMRK1, RPL39, SPCS3, ANAPC16, CCT2, ARL2, GEMIN7, HMGB3, MAP2K2, ATP5IF1, PLPP1, LY6E, RPS29, DEXI, NOC2L, RPL22L1, MICAL2, COPZ1, MRPL2, MRPL40, SOCS1, SEC11C, PRDX5, RPS6, ITPA, SELPLG, SDF4, DRAP1, HMGB2, PIGP, RPL7A, RPA3, THYN1, CCT3, COA8, SF3B6, SLC27A2, NCBP2, PUM3, CSTF2, BAK1, ABI3, RANBP1, EBNA1BP2, COA6, B3GALT6, SFXN4, CCDC102A, NT5C3B, SELENOK, TXN, CCDC137, PDHB, POLR2K, HRH2, SCO1, CAMLG, WDR54, DDX24, IVD, ANAPC15, TXLNG, GBP1, SEPTIN1, SLIRP, PARK7, NOM1, MRPL9, CMTM3, MDH2, RPS16, MRPL17, DPY30, TRMT112, ATP5MK, RFXANK, MRPS18A, SELENOW, UXT, POLR1C, EIF2A, CARMIL2, GADD45GIP1, CCND2, EBPL, MICOS13, SDHB, FDX1, TRAPPC5, FKBP1A, GPX7, PPIH, RPUSD3, TRIR, ATP5MC1, SNU13, MRPL11, KRT7, IFITM2, SF3B5, NDUFS5, NDUFB8, MRPL33, RWDD3, DNAJB11, SNF8, TMEM35B, MIF4GD, ALG5, UQCC4, TWF2, TRPT1, MRPL16, HYOU1, POMP, CDKN2A, ETHE1, RRP1B, ARF5, ATP5MJ, EXOSC2, CDK6, PDCD6, PDIA4, NDUFA5, TRAT1, DPM1, CYCS, B2M, ACTG1, TMA7, GTF3C6, HDDC3, FLT3LG, CD2, MRPL20, HLA-DQA1, IL32, FDFT1, NDUFB5, TERF2IP, UCHL5, GMFG, VDAC3, PMM1, CYP51A1, CSF1, GSTP1, NCBP2AS2, GAR1, DDIT4, NAT10, PHGDH, CD320, COX4I1, DYNLL1, EXOSC3, CYBA, TBCA, PLGRKT, NUDT1, NOB1, FKBP11, MYL12B, RANGRF, TIMCC, ELAC2, SYNGR2, TIMM8B, MAZ, LAG3, VARS1, MTLN, NDUFB7, DCTN2, YARS2, HTRA2, BCL2L12, NAA10, DCPS, TSLIG3A, ARHGDIB, SURF4, HSPE1, FAM89B, EXOSC8, SFXN1, SNAPC5, GTF3A, GIPC1, MAPKAPK3, VDAC2, GPR65, TMEM11, PIN1, CSTF2T, SLC39A14, COX6A1, EED, HSPA8, AKR7A2, YRDC, WDR83OS, LEO1, DDX27, MRPL18, IDH3G, ATP5PB, PERP, PPM1G, POLR2L, FAM32A, PHF5A, TMEM256, ENO1, NDUFAB1, ATG101, ISCU, PSMA4, EIF3A, MRPL57, RPL5, PNN, REEP5, TACO1, PRPF31, COX11, SSR2, FUNDC1, SRI, MPHOSPH10, STK16, LMAN1, ZBTB32, FUT7, HIKESHI, HLA-DRB1, URB1, SNAPC2, DCUN1D5, PSMB8, COX5A, NDUFA8, GNG10, RBMX2, WDR3, JPT1, RPL36AL, ATIC, TIMM8A, EIF3M, C19orf53, VAMP5, EEF1A1, FMC1, AIMP1, CHCHD2, PREB, RPAIN, S100A4, EIF3L, MPST, FBL, HNRNPM, RPL8, RAB5IF, MRPL28, ZNF622, GCHFR, TIGIT, RFLNB, CCNB1IP1, H2AZ2, PTTG1, PUF60, NDUFB3, C9orf40, TMED9, TMEM141, RPS12, PSME2, RPL26, KIF3A, ISCA2, HIGD2A, JUND, CTLA4, NR2C2AP, TMEM18, HMGN3, TNFRSF25, PFDN2, CD8B, UQCRC2, STMN1, BCAS2, ANKRD39, TROAP, SLC9B2, LAGE3, NDUFV2, DNAJC21, GRSF1, PRMT1, NAF1, RBM17, MT1X, AURKAIP1, DKC1, SPCS1, NAXE, ATP5PO, TMED2, TSR2, REXO2, GNPDA2, RPL37, CD81, C14orf119, MOAP1, DMAC1, HIGD1A, TOR3A, NUCB2, STX10, CBX3, THOC7, IL12RB2, PFDN4, PHB2, PSMB9, GRWD1, RBM38, ADRM1, METAP2, TOR1A, SNRPE, ZNHIT6, NUDT21, SUCLG1, TMEM208, DSTN, RTRAF, PRNP, ECI1, PPIA, MSMO1, MLF2, IDH2, RPS25, PPP1R14B, RNF167, HNRNPF, AP3M2, CDC26, NDUFA1, NDUFAF8, PSMD9, SLC25A6, TMED4, NDUFB2, UBB, METTL26, RPS19BP1, HINT1, NT5C, IFT27, RPL39L, CD8A, TRUB2, BLOC1S1, MCRS1, TZMP1, DPP7, AIMP2, TSR3, DUSP12, ACTB, PSMC2, ZNF593, SPCS2, RAN, HNRNPR, TESC, SCPEP1, ELP5, NUDT5

Column: mmc3.xlsx-9-gene
Genes (1499): ZFTRAF1, RPS12, ITGA2, DEF6, RAD50, SLC4A1AP, RNF146, GIMAP1, MOAP1, ITK, FURIN, SIRPG, EMC7, GABARAPL1, ADA, MRPS30, ATXN7L3B, CD52, TRMT13, DDX5, PDCD6, UBASH3A, SMDT1, ECI2, ARGLU1, CXCR4, TNRC6B, SNAP47, NDUFB7, SURF1, PQBP1, DCAF5, ZRANB2, COMMD7, RPL5, LNPEP, ANGEL2, IGFLR1, TADA3, RPL21, GALNT3, CD96, JAML, FAM114A2, CCDC88C, C1orf21, COA5, HINT1, RPS3, APPL2, CNPPD1, MAGED2, SP110, IRAG2, PRR5L, AGL, AUTS2, NDUFB1, KDM5A, PRPF18, NCR3, TBC1D19, MRFAP1L1, PDLIM2, FKBP8, ERLEC1, ANKRD12, ATOSA, RFX7, MDM2, TNFRSF14, TAX1BP1, PRPF38A, BST2, KIF21A, BRK1, ITGAL, CLDND1, SPAG1, SLC35D1, MAPRE2, PHYKPL, TBC1D20, RETREG3, PRMT2, SHISA5, VCPKMT, CLSTN3, NUDT22, RPL41, TSLIG2, TLE5, VPS28, CIRSR, ITGA1, COX14, C21orf91, KIFAP3, RPS21, HENMT1, ZNF766, RORA, COPS6, RESF1, CD70, FXYD5, ACBD5, RB1, ADD1, PRR5, ISCA1, GLO1, EPB41, NIBAN1, CCDC85B, ATP5MC2, RABAC1, NDUFA12, P4HTM, N4BP1, TNF, TFIP11, WIPF1, IL16, PAM, MEAF6, FLNA, TNFSF14, PPP1R16B, PPP1R18, BMI1, INPP5K, GNPDA2, WWC3, ZNF490, SNW1, SPOCK2, CSF1, MBNL2, WASHC3, PREX1, PSME4, POLR1H, COG6, SPATA13, UBL7, TC2N, BIN2, ZNF611, CRY1, EPHA4, SEL1L3, ASB2, CXCR3, GLOD4, CHMP2A, CASD1, CLIC3, CCNDBP1, ZMAT3, RPL6, TEX264, ENTPD1, MITD1, HTATSF1, C18orf21, ARPC5L, ARL14EP, DGCR6L, LGALS8, TRIM23, ANKRD13C, GIMAP6, RPL12, GIMAP4, UBR2, RPL35A, ZNF12, AKR1B1, RPSA, SH2D1A, PRDX5, NMRK1, FBXO3, RPL37A, TRIM4, BICDL1, RPL10, BROX, KIAA0825, ERCC5, APOL1, PRDX6, TOX, DDB2, MYBL1, ASCC3, DLG3, RPS19, DEMA1, CD37, TENT5C, SLAMF7, IL2RG, ARMCX6, DDX27, OXNAD1, DNAJB6, BKGD, NHLRC3, RPL11, ARHGEF1, GCNT1, AEBP2, BPGM, UNC50, RPL10A, ZKSCAN1, TRIAP1, REST, PNISR, RSBN1L, ITPA, CSNK1G3, CCDC66, ZNF428, PYCARD, HLA-F, LCK, VPS4B, TMEM9B, CHD6, SUPT20H, SMARCA5, IFT20, ZMYND11, BTN3A2, POLR2G, GLCCI1, TIGIT, YWHAB, FBXL15, CCDC28A, OXLD1, TCP11L2, CYLD, TBPL1, NCOR2, STK17B, RPL34, SHARPIN, HLA-DPB1, CCDC32, CD3E, CATSPERB, TBCC, FIS1, ZAP70, MFNG, CALM1, TMA7, PEX3, CCL3, LRP10, TRIM52, AKNA, SAT2, ZBTB20, HLA-DQB1, CYB561D2, CRACR2A, TMSB4X, GZMH, FBXO9, SPCS2, TSC22D4, BAK1, APMAP, ORMDL1, PPM1K, UCP2, RASAL3, BCAS3, SELENOS, SLC7A6OS, KLHDC4, RPLP1, RCSD1, ICAM3, NPDC1, TNFSF10, PET100, HMGN4, VCF1, IL7R, YARS1, CCL4, HSH2D, ATP5IF1, ZNF831, LYST, CDC14A, ACYP2, ODF2L, COX6B1, EVA1B, FUT8, KLRC4, MCOLN2, COPS8, IL12RB1, STK39, JAK3, KATNAL1, TMEM107, RAB5B, HCLS1, CYFIP2, ZNF830, FBXW4, NCALD, LAX1, ZNF75D, LIME1, TBX21, PAG1, ESYT1, SIT1, GPR65, NCOA1, YPEL5, VMA22, ABHD14B, ERP29, RPL17, GPR132, SPEF2, LSM14A, BCL9L, NEK1, CCR2, MYL12A, OSTF1, AKTIP, CD3G, DCTN1, RNF166, GPS2, ZNF138, SPSB3, CCDC69, EIF1B, SPTY2D1, NUB1, LEPROTL1, KAT2B, OPTN, HLA-E, BLOC1S4, TRPV2, MAP4K1, TSNAX, SYTL3, FAU, PBX4, UBA52, SYF2, ATF7IP, GOPC, APOBEC3F, HLA-DMA, ZNF480, ZDHHC24, TARS3, S100PBP, TMEM141, ZDHHC18, NME7, FYN, STAMBP, CALHM2, TSPAN14, SMIM19, CSTF1, PDZD11, SON, CDK11A, NDUFA8, THYN1, BBS9, TRIM22, PLEKHA1, OTUD5, NDFIP2, LENG1, TES, CCDC25, FBRS, SAMTOR, DUSP4, THAP11, CCDC107, SELPLG, YPEL1, PYURF, HIVEP3, HLA-C, ZBTB38, TMEM35B, N4BP2L1, ZFP36L2, MAN1A2, PIM2, CST7, OASL, FBXO32, CTSW, ARMCX3, PLCXD2, BUD31, TMEM126B, MR1, KRAS, UNC13D, GYPC, MDP1, RFLNB, IVD, STK17A, SH2D3C, RPP38, RPL28, PIP4K2A, COQ10B, SLU7, SPTAN1, SLF1, SRSF5, SENP7, TSSC4, CD82, WDR48, ATP5MG, NKAPD1, PCNX2, NDUFA1, LPAR6, CARD19, GADD45A, MED23, CCDC90B, JADE2, ZBTB7A, SUPV3L1, NOB1, KLHDC2, MEX3C, BHLHE40, TMEM59, MFSD6, ARHGAP45, NIPAL3, DCAF8, KMT2A, APOBEC3H, EAPP, ANKZF1, MRFAP1, SCML4, RPL29, AKT3, GNG2, SAMD9L, XPA, OST4, PCID2, REX1BD, ZNF567, RPL23A, ADGRG5, PTPN22, INKA2, TTC39B, REXO4, GPR174, NAPB, TSC22D3, KPNA1, ANGPT2, ACTR10, COMMD2, PPP1R2, CCNG1, TNFRSF18, TOMM7, PDZD8, NCK1, ATP8A1, IDNK, TCAF1, TMEM256, BBX, PSENEN, SIDT1, RALBP1, CDC42SE1, CPNE3, ABT1, LIX1L, DAPK2, TSEN54, NDUFA13, MIA2, ZNHIT3, CD3D, RAB2B, KRT10, MAN1B1, ANAPC16, RPL36AL, PPP2R5A, SERPINB1, C19orf53, SYNE2, CDK2AP2, REEP5, GBP4, THEMIS, RAB37, CTLA4, RNF113A, GCC2, JAK1, APOBEC3D, NCBP3, CREBRF, PITPNC1, S1PR4, KLF12, GPR171, ZNF431, SIRT7, IK, LMO4, CD81, BCAS4, PPDPF, SSR4, SARAF, ZNF91, GNPTAB, DHRS7, ANKAR, IGBP1, UFC1, RCBTB2, GIMAP5, FAM219B, FHIP2A, TMEM263, MAP1LC3B, RBL2, MFAP1, STN1, PLEKHA3, SAMD9, COMMD8, FRG1, RAB29, CNOT6L, RALGAPA1, STUB1, CIB1, LAMTOR5, RECQL, PSMD6, WDR45, PPWD1, COPB1, CCDC88B, NOP53, SLA, EOMES, PPP2R5C, OFD1, SASH3, ZSWIM8, SRI, PDCD7, RALGDS, HEXA, ENSA, FYRD1, GBP2, DUSP5, DZIP3, GRAP2, SHFL, MPST, SIRT2, PWP1, RCN2, SCP2, CCL28, PPIB, GZMB, IP6K2, MRPS31, BBLN, RPL13A, ST6GALNAC6, SDF2, RPS27L, SLC1A4, GPHRB, PPP1R7, SKAP1, DCTN3, IAH1, TMEM238, SAMSN1, ZFP14, C11orf58, ABCD2, TAPBP, DECR1, COPZ1, TCEAL8, KDM5D, LSM1, ACTA2, RPL3, SF3B5, SNX18, AOAH, PREPL, CDC37L1, KIF3A, LY6E, EEIG1, TAF7, NLRC3, ACTR1B, ING4, CORO1A, NDUFB8, GBP5, MTERF4, CYBA, AASDHPPT, PZP, CUTA, PRF1, CDK17, CRELD2, EID1, EEF1D, RPL13, RPL36A, TSEN15, DPF2, ISG20, KLF13, RIN3, C19orf12, PARP8, PCMTD2, ALOX5AP, NT5DC1, CD74, TINF2, MPHOSPH8, ERMP1, RPAP2, COMMD9, CCM2, S100A4, SYNRG, CAPN1, CD8B, TUT4, HINT2, COPE, DSTN, ZNF652, ZNF33B, JAZF1, NSMCE3, PRKD3, RPS26, ZNHIT1, MVB12B, LAT, MRPL10, TMX4, PTPN4, MOB2, TPST2, MBIP, TNFSF8, RAB9A, CLPX, RHBDF2, HELZ, GTF2F1, ACAP1, C1orf50, PIK3R1, TOR1A, PFDN4, TMEM50A, STARD9, ATP2B4, PLEKHF1, HLA-DRB1, YBEY, GBP3, RNF187, RPS28, EEIG2, CD247, CCDC91, NECAP2, SESN1, DAXX, GALM, TMEM179B, RPS24, MT1X, AP1S1, CD2, RO60, ITM2C, SMIM29, MTIF3, CCNH, MOGS, RPL15, ITM2A, SMAD7, NFATC3, OCIAD1, RPS19BP1, KPNA5, MXRA7, SIGIRR, RAB27A, DIP2A, CHIC2, TANK, RWDD1, RPS7, EXOSC1, DNAJB14, USP20, OCIAD2, CALCOCO1, PRKCH, RGS1, ITM2B, P2RY8, TFPT, PLEK, CEMIP2, ZFPM1, TSR3, HACD4, DRAP1, BCL7C, KDM5B, CCDC12, ATMIN, A1BG, GPR155, RHOH, HCST, UBL5, MPLKIP, NKG7, TRAPPC2, DGKZ, UPF3A, CERS4, AAMDC, ASB8, MYO1F, ARL6IP5, RPL37, JMJD6, IFNG, DDX60, RNF19A, ETS1, RACK1, TWF2, LSM8, SOS2, NKAP, TPGS1, RGS9, GYG1, ORMDL3, POLD4, UQCR11, STYK1, SRP14, YIPF3, HLA-A, RPS10, RPL31, RPP21, KRCC1, WAS, CAPNS1, PEX6, RHOF, RBM22, COX4I1, EIF3F, PDCD4, GALNT11, CMTM3, IPCEF1, METTL23, RPS9, SNRPN, RPS23, MAT2B, TRAF5, VAMP2, GCLM, SH2D2A, NME3, ID2, RWDD3, LAMTOR2, LSP1, GTF2H5, CKLF, JMY, CD48, CPNE1, LGALS1, CRIP1, CFAP97, ITGA4, VPS37B, RNF167, TNFAIP3, MXD4, IRAK4, CUTC, STK38, ECH1, CCSER2, RAB4B, EDF1, VAMP4, ARF6, DUSP2, AKAP17A, ERG28, RHOC, TMEM14A, GTF2I, TGFBR3, MOB4, CD7, GSDMB, MMADHC, CEP290, MRPL40, BCL2, SLC35H1, ANKRA2, PTPRC, COPS9, BTN3A1, VPS51, CD6, IFITM1, HLA-DQA1, APOL3, TMED4, SLAMF6, ZNF337, CRBN, TRANK1, PBXIP1, PAPOLG, ABHD17B, GZMM, SPCS1, CDC25B, TMCO1, NDUFB5, CCDC186, IL18R1, WDR54, ZMYM5, RNF115, XBP1, C16orf54, GTF3C1, F2R, FMC1, RRAS2, TERF1, HSD17B11, TBC1D10C, CHCHD5, PYROXD1, SMIM26, PHPT1, CASP4, TBCB, MPPE1, NSA2, SYNE1, SAMD3, SRP19, TTC14, ZNF791, IL10RA, COA3, DDX24, ARL2BP, DCP1B, OTUD7B, BDH2, RBCK1, BPTF, CFLAR, KRABD5, ATM, MMP25, SNX17, DNAJC4, FBXL17, EVL, PDHB, ZNF862, FAM3C, CRIM1, TEFM, TZMP1, CCND3, CAMLG, HLA-DRB5, CYP2R1, OGA, SH3BP1, PAXX, GABARAPL2, DYRK2, CCL5, MYH9, STK16, TMC6, CORO7, BIN1, PTGER4, CRNKL1, TRIR, DDOST, TOX4, RPL7A, ZNF875, B2M, YIPF5, MAF, RTF1, COX7C, FAM117A, RPL39, DENND2D, ARL4C, FLOT2, PRRC2B, RPS3A, FMNL1, AGTRAP, CHIC1, RAP1A, ACSS1, FAM89B, IFI27L2, P2RY10, EFHD2, PSMD9, SYTL1, RFXANK, MCTP2, ATE1, RPS15, NFKBIB, FGFR1OP2, TP53INP1, NELL2, AK9, UBLCP1, IKBKE, AGAP2, FAM8A1, MYL6, TRAPPC2L, SNRNP35, MIF4GD, FKBP11, RPL18, CD8A, INPP4A, VPS33A, ARLN, N4BP2L2, ZNF827, DUSP16, RNPC3, TTC1, RAP1B, TCEA1, PRKCQ, WDR83OS, CEACAM21, NHERF1, ZC3H6, CDYL2, FAM217B, SLC25A42, CHD3, STIM2, UBE2V1, BTF3, REXO2, UBC, CPLANE1, RAC2, G3BP2, HIGD2A, SMARCC2, ZNF107, ATP6V0E2, MVP, HMOX2, RSRP1, DDRGK1, PSMC4, GIMAP2, ZFYVE28, ARF5, ZDHHC14, DNAJA2, GOLGA7, RNF20, FAM78A, INPP5D, PDCD10, ZNF780B, SLC75A1, SP140, RPS14, POLR3GL, PATL2, C9orf78, SYT11, DGUOK, MTLN, RFX5, C1RL, C12orf75, ATAD1, RPS15A, FYB1, ADAM8, NR3C1, USP11, HLA-DRA, PLAAT4, GOLPH3L, CDC42EP3, MIB2, MPG, CDC42SE2, RASGRP1, CEBPZOS, UBB, SYTL2, TERF2IP, EIF3K, LUZP1, LYAR, XRN1, CCDC92, MT2A, SP100, LRBA, MYL6B, MRPS14, CBLB, SCNM1, AKAP9, ATRAID, DMAP1, PEX16, MRPL43, GPATCH11, FBXO33, HERC4, CLK4, FDXR, PAIP2, GMFG, TRIM21, ABHD17A, RBM38, CCPG1, MEAK7, NACA, APOBEC3G, HLA-B, TCTN3, TRMT112, EVA1C, ZFP90, IL21R, IFITM2, ATG14, MAP2K2, CFAP298, RBIS, ZNF224, ZNF708, DHX36, IL32, SLFN12L, HERPUD2, PRR13, C15orf40, SMURF2, CDK6, PHF23, FBXO6, IQGAP2, RPS27A, DNAJC1, POP4, CMC1, TFDP2, TSTD1, RPS18, IDS, CLK1, SUPT3H, THOC7, CD2BP2, PSTPIP1, RPL24, CCDC174, PRIMPOL, ZNF506, FYCO1, RPL36, PEX2, TRAPPC1, WHAMM, CHMP4A, TPT1, USP28, RAB18, PHF11, SEPTIN11, ACAA1, CTSC, ZNF22, ISCU, RDH14, PEX1, SLFN5, APOL2, CGGBP1, USP33, VAMP5, NUDT5, FASLG, NBDY, MNAT1, COMMD3, SECISBP2L, RSL24D1, MIA3, CLIC1, ACTN4, ATP5ME, SMARCD1, KIAA1671, ADH5, SLC25A38, CD200R1, RPL26, LBH, GIMAP7, GALNT10, SCAMP2, UNC119, SMIM10L1, UQCRB, OTULIN, GZMK, GPSM3, FAS, RNF213, PCED1B, DNAJC19, LLGL2, MFSD8, PCGF5, HLA-DQA2, LITAF, TNFSF12, NUDT16L1, NFATC2, BCL11B, LANCL1, GET3, GAB3, ABI3, FGD3, CASP8, PPP3CC, PLEKHA2, ADGRE5, ARHGDIB, MAGED1, SFMBT2, PIK3IP1, RBM48, RGS10, LAG3, CXCR6, RUNX3, SERPINB9, APOBEC3C, BMAL1, KLRD1, MAP4K5, DPP4, CDC26, GIPC1, NEDD9, RPL32, TRAF3IP3, SLC35D2, TRAPPC6A, EIF3G, ZNF507, NDUFA3, NPC1, TRADD, NDUFB10, RPS27, PPP2R2B, BACC1, TMEM101, FGFBP2, COX7A2, DPM3, SIPA1, SH3GLB1, LARP7, CD27, WBP1, FAM53B, MGST3, KLHL24, CDKN1B, RRAGA, UFL1, RPS4Y1, SLC27A2, ZNF253, MPZL3, KRTCAP2, TSPYL1, CREB3, ATRX, RPS4X, ZCRB1, NCOA7, CCDC146, TMEM106B, ANXA2R, PHAX, BAX, SETBP1, PACS1, RGS14, CARD11, RPL19, HAVCR2, CELF2, DAD1, GFI1, TSPAN32, KDM4A, POLR2K, UNC45A, BTN3A3, STAT4, ZNF101, PIN4, MTX3, BLOC1S1, NCBP2AS2, HLA-DPA1, EIF4A2, MSN, ZBTB1, EIF4E3, MYL12B, SRSF8, SLC4A7, SUN2, LYSMD2, KLRK1, GPR68, MRPL9, MAP2K6, DNASE2, RCHY1, ELOB, ZNF585A, TBC1D2B, USE1, RIPOR2, IRF3, IRF2, CBLL1, COMMD6, TAGAP, GNLY, MRPS9, PTPN7, NT5C, STK4, BIVM, CIAO1, VPS39, GOLGB1, CNN2, PURA, PPP1R12A, BORCS6, IKZF3, RINL, SLC25A53, SKP1, TAF10, PIK3CG, ARHGAP30, TGFB1, TOP2B, KIZ, PTRHD1, SMAD3, DDX6, DUSP11, TTC13, COX7A2L, ZCCHC17, OGT, TRMO, TMEM242, ZMAT2, SEPTIN1, CD99, USP9Y, STOM, CASP7, ITGB2, ERI1, RPL14, SLAMF1, UBE2F, U2AF1L4, CLU, MT1E, JAGN1, UTY, ITGB7, SH3BGRL3, ACTR6, NIN, SEPTIN7, ALKBH7, RNF7, UBXN1, SELENOW, ZNF75A, LIMD2, ARHGEF12, KGD4, A2M, HAGH, B3GALT4, DENND1C, SNRNP27, BATF, HMGN3, CHURC1, ZNF688, IFI16, UBE2Q1, CHST12, ST6GAL1, TNIP3, TMEM43, ATP5F1E, PNRC1, PYHIN1, COX6C, MRPL34, RNPEPL1, ANXA6, EMB, ARHGAP9, YPEL3, CREBZF, ORAI1, SMARCE1, GZMA, HOPX, ARHGEF9, CDIPT, CLEC2B, KLRG1, DCTN2, ARHGEF3, SCAND1, PIK3CD, CCR5, C1orf56, MT1F, CD69, ABCA5, CAST, ANKRD49, RABGAP1L, ZNF84, RPP25L, SACM1L, ARHGAP35, NDUFB11, SLA2, HDDC2, RPS29, MOCS2, SERINC3, SLC15A4, IL2RB, LTB, RPL30, MED10, ARAP2, SPN, PARP15, CDKN2A, GLS, APBB1IP, RNF125, RNF44, EPS15, ASF1A, TRAF1, PPM1M, TRAPPC6B, SLC38A1, CTR9, PLAAT3, MED11, RPL18A, CRIPT, KIAA0319L, TMC8, NDUFV2, PTMS, AP1G2, DNAJC8, ZER1, RPS25, FSAF1, PRKACB, SSR2, DYNLRB1, LRIF1, XPC, NDUFA5, CLEC2D, SNX20, CD226
